Paper: PMC3699598
Source: Rummagene, which extracts columns of genes from supplementary tables. Genes are given as human symbols even where the study used another organism, and not in the table's order.

Column: ijo-42-06-1875.nxml--Symbol
Caption: were significantly over-represented in the downregulated gene sets by using the SigTerm software (24). **Table III**  Candidate miR-193a target genes downregulated in miR-193a-transfectantsHIC2ABI2CCND1IL17RDWDR68STMN1PLAG1KRASCAPRIN1ERBB4GBA2ARHGAP19ARID3BUBP1TNFRSF21MCL1LRRC8AFARP1CNOT6RGL1DNAJC16ANKRD13AMAP3K3ZNF618CBX7ARHGEF12CLSTN1RBM8AALKBH5ADCY9DNAJB9AP2M1SLC23A2SPECC1L
Genes (34): ABI2 ADCY9 ALKBH5 ANKRD13A AP2M1 ARHGAP19 ARHGEF12 ARID3B CAPRIN1 CBX7 CCND1 CLSTN1 CNOT6 DCAF7 DNAJB9 DNAJC16 ERBB4 FARP1 GBA2 HIC2 IL17RD KRAS LRRC8A MAP3K3 MCL1 PLAG1 RBM8A RGL1 SLC23A2 SPECC1L STMN1 TNFRSF21 UBP1 ZNF618
